Paper: PMC11255592
Source: Rummagene, which extracts columns of genes from supplementary tables. Genes are given as human symbols even where the study used another organism, and not in the table's order.

Column: mmc1.xlsx-Table_S2-Supplementary_Table-S2_30_m7G-related_genes
Genes (30): AGO2, CYFIP1, DCP2, DCPS, EIF3D, EIF4A1, EIF4E, EIF4E1B, EIF4E2, EIF4E3, EIF4G3, GEMIN5, IFIT5, LARP1, LSM1, METTL1, NCBP1, NCBP2, NCBP2L, NCBP3, NSUN2, NUDT10, NUDT11, NUDT16, NUDT3, NUDT4, NUDT4B, QKI, SNUPN, WDR4
